Paper: PMC4067510
Source: Rummagene, which extracts columns of genes from supplementary tables. Genes are given as human symbols even where the study used another organism, and not in the table's order.

Column: jcav05p0510.nxml--Gene_name
Caption: of Bio-Rad's CFX manager 3.0 software. The sequence of primers is provided in Table **1**  Primers used in quantitative real time RT-PCRGPX7TNFIL-6IL-8IL-1βCXCL1CXCL2HPRT1
Genes (6): TNF, GPX7, HPRT1, CXCL1, IL6, CXCL2
